Paper: PMC12003742
Gene lists read by software from the paper's tables and supplementary files (Rummagene). Names were converted to human gene symbols, whatever the organism studied; row order is not kept.

Column: 41419_2025_7614_MOESM1_ESM.pdf-129-0
Genes (24): AHNAK2, ARID1A, CSMD1, CSMD3, DMD, DNAH5, DNAH9, FAT3, FAT4, FLG, HMCN1, KMT2D, LRP1B, MDN1, MUC16, OBSCN, PCDH15, PCLO, RYR2, SACS, SYNE1, TP53, TTN, USH2A

Column: 41419_2025_7614_MOESM1_ESM.pdf-129-0_1
Genes (24): ADGRV1, ARID1A, CSMD1, CSMD3, CUBN, DNAH11, DNAH5, FAT3, FAT4, FLG, KMT2D, LRP1B, LRRK2, MUC16, OBSCN, PCLO, PIK3CA, RYR2, SPTA1, SYNE1, TP53, TTN, XIRP2, ZFHX4

Column: 41419_2025_7614_MOESM1_ESM.pdf-130-Unnamed_2
Genes (8): CSMD3, FAT4, LRP1B, MUC16, PCLO, SYNE1, TP53, TTN

Column: 41419_2025_7614_MOESM1_ESM.pdf-130-Unnamed_5
Genes (8): ARID1A, DNAH5, LRP1B, MUC16, OBSCN, SYNE1, TP53, TTN
